Paper: PMC3184096 (part 2 of 2)
Source: Rummagene, which extracts columns of genes from supplementary tables. Genes are given as human symbols even where the study used another organism, and not in the table's order.

Column: pone.0024950.s002.xls-down-regulated_miRNA_s_targets-Supplementary_Table_S2b_List_of_target_genes_of_down-regulated_miRNAs_as_predicted_via_the_Microcosm_database
Genes (2344): A4GNT, AACS, AARS1, ABCA1, ABCB10, ABCE1, ABCF1, ABCG4, ABHD12B, ABHD14B, ABHD16B, ABHD17A, ABHD8, ABI2, ABRA, ABTB3, ACAT1, ACKR1, ACKR5, ACMSD, ACOT12, ACOT13, ACOX3, ACOXL, ACP6, ACSL5, ACTMAP, ACTR3, ACTR5, ACVR2A, ACY3, ADA, ADAM15, ADAM2, ADAMTS16, ADAMTS17, ADAMTS18, ADAMTS20, ADAMTSL1, ADAMTSL2, ADAMTSL5, ADAP1, ADCYAP1R1, ADGRA2, ADGRF5, ADGRG2, ADGRL3, ADIRF, ADNP2, ADPGK, ADPRS, ADRA1D, ADTRP, AEBP1, AFG2A, AFP, AGAP3, AGPAT3, AGR2, AGTRAP, AHCYL1, AHNAK, AHNAK2, AICDA, AIFM1, AJAP1, AKAP10, AKAP4, AKIRIN1, AKIRIN2, AKT1S1, ALB, ALDH1A1, ALOXE3, AMDHD2, AMMECR1L, AMN1, AMOT, AMPD1, AMPH, ANAPC1, ANAPC10, ANAPC11, ANG, ANGEL2, ANGPTL2, ANGPTL6, ANKRD13B, ANKRD13D, ANKRD22, ANKRD33, ANKRD46, ANKS4B, ANO9, ANP32E, ANTXRL, ANXA1, AP1G2, AP2M1, AP3B2, AP3D1, AP3M2, AP4B1, AP5S1, APBA3, APLP2, APOB, APOD, APOH, AQP7, ARAP2, ARF5, ARG1, ARG2, ARHGAP19, ARHGAP24, ARHGAP35, ARHGAP45, ARHGAP9, ARHGDIA, ARHGDIG, ARHGEF1, ARHGEF10, ARHGEF10L, ARID3B, ARID4A, ARL8B, ARMC2, ARMC8, ARMCX1, ARPC1B, ARPC2, ARRDC1, ARSG, ARSI, ARSK, ARVCF, ARX, ASB11, ASB7, ASIC4, ASPA, ASTE1, ATG16L2, ATG3, ATG7, ATN1, ATOH8, ATP10B, ATP1A1, ATP1A3, ATP23, ATP4A, ATP6V0D1, ATP6V0E1, ATP6V1A, ATP6V1B2, ATP6V1G2, ATP6V1G3, ATP6V1H, ATP8B1, ATP9B, ATPAF1, ATRAID, ATXN2L, ATXN7L1, AUH, AVPR2, AXIN2, AXL, B3GALT2, B3GNT6, B3GNT7, B3GNT8, B4GALNT3, BAG1, BATF, BBLN, BBX, BCAP31, BCAR1, BCAR3, BCAT2, BCL2L1, BCL7B, BDH2, BDKRB1, BEND5, BEST4, BEX5, BFAR, BHMT2, BLMH, BLNK, BLTP1, BMAL1, BMI1, BMP10, BMP3, BMP5, BMX, BOLA3, BPHL, BPIFA1, BPIFB1, BPIFB2, BPIFB6, BPY2C, BRCA1, BRD1, BRD10, BRME1, BRS3, BSG, BSPRY, BST2, BTBD2, BTF3, BTG2, BTK, BYSL, C10orf62, C10orf71, C11orf42, C11orf65, C11orf68, C12orf43, C17orf58, C17orf75, C1QC, C1QTNF12, C1QTNF2, C1QTNF3, C1QTNF8, C1orf141, C1orf210, C1orf87, C20orf96, C3orf18, C5AR2, C8orf33, C9orf40, CA1, CA14, CA7, CACNA1C, CACUL1, CALHM4, CALR, CAMKMT, CAMKV, CAMLG, CAPN10, CAPN15, CAPN8, CAPZA1, CAPZA2, CAPZA3, CAPZB, CARD10, CARD11, CARF, CARHSP1, CARMIL3, CARTPT, CASKIN2, CASP3, CASP9, CAT, CATSPERE, CAVIN1, CBLB, CBLC, CBR3, CCAR1, CCDC122, CCDC126, CCDC167, CCDC178, CCDC28A, CCDC42, CCDC47, CCDC70, CCDC73, CCDC77, CCDC8, CCDC81, CCDC87, CCDC88B, CCK, CCKAR, CCL13, CCL19, CCL20, CCL21, CCL27, CCL4, CCL5, CCNB2, CCND3, CCNDBP1, CCNG2, CCNQ, CCNYL1, CCPG1, CCR7, CCR9, CCRL2, CD14, CD151, CD2, CD27, CD2AP, CD34, CD3G, CD53, CD81, CDC25A, CDC27, CDC42EP1, CDC42EP2, CDC7, CDCP2, CDH18, CDH23, CDHR1, CDIN1, CDK14, CDK16, CDK2AP1, CDK5, CDKN1C, CDS2, CDT1, CEACAM4, CEBPB, CEL, CENPE, CENPQ, CENPV, CEP164, CEP20, CEP63, CEP76, CEP89, CER1, CES1, CFAP100, CFAP20, CFAP43, CFAP44, CFAP47, CFAP53, CFAP54, CFAP58, CFAP70, CFDP1, CFH, CFHR1, CGAS, CGREF1, CHAC2, CHAF1B, CHCHD10, CHCHD4, CHCHD5, CHD1L, CHD8, CHEK1, CHI3L1, CHIC2, CHKB, CHMP6, CHODL, CHORDC1, CHPT1, CHRDL2, CHRNA1, CHRNB2, CHRND, CHST7, CHST8, CIDEB, CIITA, CILP2, CIMAP1A, CIMAP2, CIMAP3, CIMIP1, CISD1, CLASRP, CLCN2, CLCNKA, CLCNKB, CLDN12, CLDN14, CLDN20, CLDN4, CLDN6, CLEC3A, CLEC4A, CLEC4E, CLEC4F, CLIC1, CLIC3, CLK2, CLPS, CLPTM1, CLSPN, CLSTN2, CLTCL1, CLU, CLUL1, CMC2, CMTM3, CMTM4, CMTM7, CNGB1, CNKSR1, CNN1, CNN2, CNOT10, CNOT2, CNOT4, CNOT8, CNOT9, CNTFR, COA4, COL10A1, COL15A1, COL1A2, COL3A1, COL4A6, COL5A3, COL6A3, COL9A1, COLGALT1, COMMD2, COMMD6, COMMD7, COMP, COP1, COPB2, COPRS, COPS8, COQ3, COQ4, COQ8A, CORO1A, CORO6, COX4I1, CPB1, CPE, CPLANE2, CPLX4, CPN2, CPNE6, CPNE7, CPOX, CPT1A, CPT1C, CPXM1, CPZ, CRACR2A, CRADD, CREB3, CRELD2, CRHR1, CRISP2, CRKL, CRNKL1, CROCC, CRTAC1, CRY1, CRYAA, CRYGA, CRYGB, CRYM, CSDC2, CSF1R, CSK, CSMD1, CSNK2A3, CSTA, CSTF2, CSTF3, CTC1, CTDNEP1, CTLA4, CTNND1, CTPS2, CTR9, CTSL, CTSZ, CTTN, CUL2, CUL4B, CUTA, CWC25, CWC27, CXXC5, CYB561, CYB561A3, CYFIP1, CYLC2, CYP26B1, CYP27B1, CYP7B1, CYRIB, CYTIP, CZIB, DAG1, DAGLB, DAND5, DAXX, DBX2, DCAF12, DCAKD, DCHS1, DCHS2, DCLRE1A, DCPS, DCXR, DDC, DDX1, DDX10, DDX20, DDX23, DDX31, DEFB126, DENND1A, DENND5A, DEPDC1, DEPDC7, DEPTOR, DERL2, DGKK, DHH, DHRS7B, DHX32, DHX37, DHX58, DIAPH3, DIO3, DIPK1C, DISC1, DKK3, DLD, DLG5, DLGAP1, DLST, DLX1, DMAC2L, DMC1, DMRTA1, DMRTC2, DMTF1, DNA2, DNAAF3, DNAAF9, DNAH1, DNAH11, DNAH8, DNAI4, DNAI7, DNAJA1, DNAJB11, DNAJB5, DNAL4, DNASE2, DND1, DNHD1, DNM2, DNMT3A, DNPH1, DOCK3, DOK3, DOK7, DOLK, DPF1, DPH1, DPP7, DPY19L1, DPY19L4, DRD5, DTD1, DTNBP1, DTWD1, DTX3, DUS4L, DUSP15, DUSP16, DUSP5, DVL1, DYNC2H1, DYNC2I1, DYRK3, DZANK1, DZIP3, E2F1, EBNA1BP2, EBPL, ECE2, ECHDC2, ECI1, ECI2, ECRG4, EDA, EDIL3, EDNRA, EEA1, EEF1E1, EEF2, EEFSEC, EFCAB12, EFCAB6, EFNA1, EFNA4, EGLN2, EGR1, EHMT1, EHMT2, EIF1AX, EIF1AY, EIF3M, EIF6, EIPR1, ELAC1, ELAVL1, ELF2, ELK3, ELL3, ELMO2, ELOF1, ELP4, EMC3, EMC7, EME2, EMSY, EMX1, EMX2, EN2, ENAH, ENDOG, ENKUR, ENO1, ENY2, EOMES, EPHA1, EPHA7, EPHB6, EPM2A, EPS8, EPS8L2, EPYC, ERBB2, ERCC2, ERCC3, ERF, ERICH5, ERMP1, ERN1, ESD, ESRP1, ESS2, ETFRF1, ETNPPL, ETV4, EVPL, EVX2, EXO5, EXOC3L2, EXOC7, EXOSC10, EXOSC6, EXT2, EYA2, F12, FABP7, FADS1, FAM107B, FAM110C, FAM110D, FAM114A1, FAM124B, FAM133A, FAM151A, FAM163B, FAM177A1, FAM194C, FAM209B, FAM216B, FAM241A, FAM241B, FAM3D, FAM89A, FAM91A1, FAM9A, FAM9B, FANCA, FANCD2OS, FANCE, FANCM, FAT3, FBF1, FBP2, FBRS, FBXL22, FBXO15, FBXO24, FBXO30, FBXO36, FBXO38, FBXW9, FCAMR, FCER2, FCHO1, FCHSD1, FDX1, FEM1A, FERMT1, FERMT2, FGF17, FGF7, FGFBP2, FGL1, FGR, FH, FHIT, FHL2, FIBP, FIGLA, FIP1L1, FIRRM, FKBP14, FKBPL, FLACC1, FLCN, FLNC, FLRT1, FLT3, FMO5, FNTA, FOS, FOXD3, FOXJ3, FOXK2, FOXO4, FRAT1, FRRS1, FSCN1, FSHR, FTSJ3, FUNDC1, FUT7, FXR2, FXYD7, GAA, GABARAP, GABRA2, GABRD, GABRE, GABRP, GADD45B, GAL, GALM, GALNT12, GALR2, GARIN2, GAS2L3, GAS6, GBA2, GBP7, GCC1, GCKR, GDAP1, GDF15, GDF3, GDF5, GDF9, GEMIN7, GFER, GFI1B, GGCT, GGH, GHRL, GINS2, GIPR, GJA4, GJB4, GJB7, GKN1, GLB1L, GLCCI1, GLIPR1, GLIPR1L2, GLIS1, GLIS2, GNA14, GNG11, GNG12, GNG13, GNGT2, GNL1, GNMT, GNPAT, GOLGA4, GOLIM4, GON4L, GP9, GPANK1, GPATCH1, GPN3, GPR135, GPR139, GPR146, GPR15, GPR157, GPR31, GPR35, GPR37, GPR4, GPR88, GPRASP1, GPRIN2, GPS1, GPSM2, GRAMD1B, GRAMD2B, GRB10, GRB7, GRIN2D, GRIN3B, GRK4, GRK5, GSPT2, GSTA4, GTF2B, GTPBP10, GTPBP4, GTSF1L, GUCA1A, GUCA1B, GUCY2D, GXYLT2, GZMK, H2AB2, H2AB3, H2AC18, H2AX, H4C3, HACL2, HADHB, HAGH, HAL, HAND1, HAO1, HAVCR2, HCFC1R1, HCK, HDAC11, HDAC2, HDHD3, HECTD3, HERC1, HERC3, HES6, HEXD, HEY1, HFM1, HGSNAT, HIPK2, HLA-DOA, HLA-DOB, HM13, HMBOX1, HMBS, HMCN1, HMCN2, HMGCR, HMGN3, HNF1B, HNMT, HNRNPD, HNRNPDL, HNRNPR, HNRNPUL2, HOXA1, HOXA7, HOXB8, HOXC11, HOXC8, HOXD10, HOXD12, HOXD13, HOXD3, HOXD8, HOXD9, HPCA, HPRT1, HPS1, HPS5, HPSE2, HRH3, HS6ST1, HSD17B10, HSD17B11, HSD17B4, HSF5, HSPA13, HSPA14, HSPA4, HSPB2, HSPB8, HSPG2, HSPH1, HTR1B, HTR3B, HTR3C, HTR4, HTR6, HTRA2, HTRA3, HTRA4, HYOU1, ICA1, ICAM5, ICOS, IDH1, IDO1, IER2, IFI44L, IFNA1, IFNA21, IFNG, IFT140, IFT57, IFT74, IGF1R, IHH, IKBKB, IKZF1, IKZF2, IL11RA, IL18RAP, IL1B, IL1R1, IL1R2, IL1RAPL1, IL20, IL20RB, IL22RA1, IL24, IL27RA, IL2RA, IL2RG, IL4R, IL5RA, ILDR2, ILF3, INF2, INHBA, INO80E, INPP4B, INSIG2, INSRR, INTS12, INTU, IP6K2, IPO7, IQUB, IRAG2, IRAK2, IREB2, IRF1, IRGQ, ISL2, ISOC1, ITFG2, ITGA10, ITGAL, ITGAM, ITGB1BP1, ITGB3, ITIH1, ITM2B, IVD, IVNS1ABP, JADE1, JAK3, JAKMIP2, JAML, JARID2, JPH3, KANK1, KANK3, KANK4, KARS1, KAT6B, KAT7, KAT8, KATNB1, KATNIP, KCNA2, KCNA7, KCND2, KCNE2, KCNE4, KCNE5, KCNF1, KCNIP4, KCNJ6, KCNJ8, KCNK1, KCNK13, KCNK16, KCNK3, KCNN4, KCNQ1, KCNV2, KCTD15, KCTD16, KCTD8, KDF1, KDSR, KHDC1, KIF12, KIF15, KIF18A, KIF20B, KIF24, KIF27, KIF6, KIF7, KISS1R, KIZ, KLC4, KLF2, KLF7, KLHDC8B, KLHL25, KLHL30, KLHL34, KLHL40, KLRC2, KMO, KNG1, KPNA6, KREMEN2, KRT19, KRT2, KRT20, KRT24, KRT25, KRT27, KRT4, KRTCAP3, KSR1, KYAT3, L3HYPDH, L3MBTL4, LACTB2, LAD1, LAMA1, LAMA2, LAMB4, LAMP5, LAP3, LATS1, LBH, LBX1, LCA5, LCN6, LCN9, LDB3, LECT2, LEMD3, LETM2, LGALS4, LGMN, LGSN, LGTN, LILRB2, LILRB3, LILRB5, LIPC, LMAN1L, LMBRD1, LMO2, LMOD3, LONRF1, LONRF2, LONRF3, LOXL2, LOXL4, LPA, LPCAT3, LPL, LRFN4, LRG1, LRP1, LRP2BP, LRP6, LRRC10, LRRC23, LRRC3, LRRC30, LRRC38, LRRC41, LRRC47, LRRC56, LRRC58, LRRC71, LRRC75B, LRRC8A, LRRCC1, LRRN3, LSM11, LSM2, LSM3, LSM4, LSM6, LSM7, LSR, LTA, LUC7L, LUC7L2, LURAP1L, LY6D, LY6G6C, LY86, LYG2, LYSET, LYSMD1, MACIR, MACROD2, MACROH2A2, MAD2L1BP, MAD2L2, MAEA, MALL, MALRD1, MAN1C1, MANEAL, MANF, MAP1A, MAP2, MAP2K1, MAP3K13, MAP3K6, MAPRE3, MARCKSL1, MARK2, MATN2, MB, MBD3L1, MBIP, MBOAT1, MBTPS1, MC5R, MCCC1, MCM10, MCM3AP, MCOLN1, MCOLN2, MCRIP2, MCRS1, MCTS1, MCU, MDN1, ME1, ME2, ME3, MED13, MED19, MED22, MED26, MED29, MED31, MED7, MEF2A, MELK, MEP1A, MEP1B, MERTK, METTL25B, METTL27, MFAP2, MFN1, MFN2, MFSD11, MGA, MGAT3, MGAT4C, MGAT5, MGLL, MICU1, MINDY1, MINDY3, MISO1, MIXL1, MLIP, MLKL, MLXIP, MLYCD, MMAB, MMP10, MMP14, MMP21, MMP9, MMS19, MNMIP1, MOB3C, MORC1, MPDU1, MPHOSPH10, MPP1, MPV17, MRPL14, MRPL16, MRPL3, MRPL32, MRPL34, MRPL44, MRPL45, MRPL48, MRPL9, MRPS14, MRPS18C, MRPS26, MRPS28, MRPS5, MRPS7, MS4A13, MSANTD4, MSGN1, MSLN, MT-ND6, MTA2, MTG1, MTIF3, MTMR11, MTNAP1, MTPAP, MTRES1, MUC1, MUC17, MUSK, MVB12A, MXD3, MXRA8, MYB, MYBPC1, MYG1, MYH4, MYL9, MYO16, MYO5A, MYOC, MYOCD, MYOM1, MYOT, NAA10, NAALADL1, NABP2, NADK2, NAGLU, NAPA, NASP, NAT10, NAT9, NAV3, NBL1, NCBP2, NCOA4, NDN, NDOR1, NDUFA1, NDUFAB1, NDUFB10, NDUFS6, NECAB2, NECAP2, NEDD9, NEFH, NEIL3, NEK4, NEK8, NELL2, NEUROD2, NEXN, NF2, NFATC2, NFATC2IP, NFE2L3, NFIX, NFKBIE, NFKBIL1, NFXL1, NGLY1, NHERF4, NIM1K, NIN, NIPA2, NISCH, NKD2, NKRF, NKX2-1, NKX6-2, NLGN1, NMB, NME5, NMT2, NOB1, NOC2L, NOS1AP, NOTCH1, NOTCH3, NOTCH4, NOX3, NOXRED1, NPBWR1, NPBWR2, NPC2, NPM3, NPPA, NPR2, NPR3, NPRL2, NPTN, NPTX2, NPY, NR0B1, NR1H3, NR1H4, NR2F1, NRIP3, NSD1, NSDHL, NSMCE2, NT5C, NT5C1B, NT5M, NTHL1, NTMT1, NTN3, NTRK3, NUBP2, NUCB1, NUCLEOLIN, NUDT15, NUDT22, NUMA1, NUP160, NUP210L, NUP85, NUPR1, NXPH2, NXT1, OARD1, OBP2A, OBSCN, ODAD1, ODC1, OLFM2, OLIG2, OPA3, OPRD1, OPRL1, OR10G6, OR14C36, OR2T27, OR4D6, OR4X2, OR52M1, OR52W1, OR5AR1, OR5I1, OR5P2, OR6N1, OR6X1, OR7E24, OR8U3, OR9Q2, ORAI2, ORC2, ORMDL3, OS9, OSBPL10, OSBPL7, OSGIN1, OTOA, OTOP3, OTOS, OTUB1, OTUD7A, OVOL1, OXA1L, OXNAD1, P2RX6, P2RY14, P2RY2, P2RY4, P4HA2, PA2G4, PAAF1, PABIR1, PABIR3, PACC1, PACRGL, PAEP, PAFAH1B2, PAGR1, PAK4, PALD1, PAM, PANK1, PAPOLG, PARP10, PARP2, PBXIP1, PC, PCBD1, PCBD2, PCDH15, PCDHB14, PCDHB5, PCF11, PCK2, PCNX3, PCOLCE2, PCSK1N, PCSK7, PDCL, PDE4B, PDE6G, PDE8B, PDGFC, PDHB, PDHX, PDIA4, PDIA6, PDIK1L, PDLIM2, PDZD9, PELI3, PERM1, PEX13, PEX16, PEX5L, PEX6, PFKFB4, PGAM1, PGAM4, PGAP4, PGLS, PGM2L1, PHAF1, PHC2, PHC3, PHETA2, PHF12, PHF20L1, PHF21A, PHF7, PHKB, PHLDA2, PHLDA3, PHLDB3, PHPT1, PHTF2, PHYH, PHYHIP, PIEZO2, PIGF, PIGL, PIGQ, PIGV, PIGZ, PIK3IP1, PIM3, PITPNC1, PITPNM1, PKD1, PKD1L2, PKD2L1, PKP3, PKP4, PLA2G12A, PLA2G12B, PLA2G15, PLA2G4A, PLA2G4B, PLAGL1, PLCB2, PLCD1, PLCE1, PLCG2, PLEK2, PLEKHA4, PLEKHA5, PLEKHH2, PLEKHH3, PLK4, PLPP1, PLS1, PLTP, PMM1, PMVK, PNCK, PNOC, PNPLA7, PNPO, POC5, POFUT1, POLE2, POLR1D, POLR1H, POLR3F, POLR3K, POMC, POMGNT1, POMGNT2, PON1, POPDC1, POR, PORCN, POU2AF1, POU2AF2, POU3F4, PPCS, PPIC, PPIH, PPM1D, PPM1G, PPM1H, PPP1R13B, PPP1R14B, PPP1R26, PPP1R35, PPP1R3D, PPP1R9A, PPP2R2A, PPP2R2D, PPP2R3C, PPP2R5D, PPP4R1, PPP6R3, PPRC1, PRDX3, PRELID3A, PRF1, PRKCB, PRKCQ, PRKCSH, PRKD2, PRKD3, PRKRIP1, PRM3, PRMT8, PROCR, PRPF40B, PRPF8, PRPSAP2, PRR11, PRR12, PRR15, PRR15L, PRRC2C, PRSS27, PRSS8, PRXL2A, PSCA, PSD2, PSD3, PSMA5, PSMB1, PSMC4, PSMD1, PSMD10, PSMD14, PSMD2, PSME4, PSPN, PTCD2, PTCD3, PTCH2, PTER, PTGIR, PTH2R, PTK2B, PTK7, PTPN12, PTPN22, PTPN6, PTPRD, PTPRN, PTX3, PURG, PVALB, PWP1, PXDC1, PXMP4, PYCR1, PYGB, PYGO2, PYROXD2, QPCTL, QRFPR, R3HDML, RAB17, RAB22A, RAB23, RAB28, RAB3A, RAB41, RAB9A, RABEP1, RABEPK, RAC2, RAD1, RAD51, RAD51B, RAD52, RANBP3, RANBP3L, RAPGEF2, RAPH1, RARA, RARRES1, RASA1, RASA3, RASAL2, RASGEF1B, RASGRP4, RASIP1, RASSF3, RASSF5, RASSF6, RBM10, RBM12, RBM19, RBM25, RBM39, RBMS2, RBP3, RBPMS2, RCE1, RCN2, RCVRN, RDH5, RDH8, RECQL, RECQL4, RECQL5, RERG, RETN, RETREG2, RFC3, RFC5, RFLNA, RFLNB, RFX1, RFXAP, RGCC, RGL1, RGPD6, RGR, RGS11, RGS20, RHOBTB2, RHOJ, RHOV, RIC8A, RIC8B, RIMS2, RIOK3, RIPK4, RITA1, RLN1, RMDN3, RMND5B, RNASE9, RNASEH2B, RNASEL, RND3, RNF10, RNF125, RNF168, RNF180, RNF183, RNF26, RNF32, RNF34, RNF39, RNMT, ROM1, ROR1, RORC, RP1, RPL14, RPL22L1, RPL24, RPL27A, RPL34, RPL36, RPL38, RPL3L, RPL4, RPN1, RPN2, RPP25L, RPS6KB2, RPS7, RRM1, RSAD2, RSPO1, RSPO3, RSRC1, RTF2, RTN1, RUFY2, RUFY3, RUNX3, RUSC1, RWDD3, RXRB, S100A13, S100A3, S100B, SAA1, SAA4, SACK1G, SACM1L, SAFB2, SALL3, SAMD1, SAMD10, SAMD7, SARAF, SARS2, SBF1, SCAI, SCARF1, SCD5, SCFD1, SCGB2A1, SCN10A, SCNN1G, SCOC, SCPEP1, SCTR, SCUBE2, SDHAF2, SEC22A, SEC22C, SEC24B, SECISBP2, SELENBP1, SELENOH, SELENON, SELP, SEMA3G, SEMA4D, SEMA4G, SEMA7A, SENP3, SEPTIN1, SEPTIN6, SERINC2, SERPINB2, SERPINE2, SERPINH1, SERPINI1, SERPINI2, SESN1, SESTD1, SETD6, SETD9, SETDB1, SETDB2, SFI1, SFN, SFPQ, SFXN3, SGCA, SGPP2, SH2B1, SH2D4B, SH2D6, SH3BGRL3, SH3GL2, SHANK1, SHANK3, SHC4, SHF, SHMT2, SHOX2, SI, SIDT2, SIGLEC12, SIRPB2, SIX2, SIX5, SKI, SKIC3, SLBP, SLC10A4, SLC10A7, SLC12A6, SLC13A2, SLC16A5, SLC20A2, SLC22A4, SLC22A7, SLC23A1, SLC24A4, SLC25A10, SLC25A14, SLC25A15, SLC25A17, SLC25A20, SLC25A37, SLC25A38, SLC25A39, SLC25A41, SLC25A53, SLC26A5, SLC27A2, SLC29A3, SLC2A4RG, SLC30A2, SLC31A1, SLC32A1, SLC37A3, SLC39A1, SLC39A8, SLC43A3, SLC44A2, SLC46A1, SLC49A4, SLC4A9, SLC52A1, SLC52A2, SLC6A13, SLC6A19, SLC8B1, SLC9A3, SLC9A5, SLC9A7, SLC9A8, SLC9C2, SLC9D1, SLITRK3, SLITRK4, SLITRK6, SLN, SLPI, SLU7, SLURP1, SMAD7, SMARCA4, SMARCD1, SMG7, SMIM19, SMO, SMPD1, SMPDL3B, SMS, SMTN, SMTNL2, SMURF2, SNAP25, SNAP47, SNAPC1, SNAPC2, SNCB, SND1, SNIP1, SNRNP25, SNRNP70, SNRPB, SNTB2, SNTG1, SNUPN, SNX1, SNX11, SNX13, SNX14, SNX24, SNX25, SNX5, SNX8, SOD2, SOHLH2, SOS1, SOWAHB, SOWAHD, SOX13, SOX30, SOX6, SP140, SPACA9, SPAG11A, SPAG11B, SPAG17, SPANXN5, SPATA20, SPATA22, SPCS1, SPCS2, SPEF1, SPEN, SPHK1, SPICE1, SPIDR, SPNS3, SPPL2A, SPRR2F, SPRY1, SPRYD3, SPSB3, SPSB4, SPTA1, SPTAN1, SPTBN2, SPTBN4, SQLE, SQOR, SRFBP1, SRGAP1, SRPK3, SRPRB, SRRM2, SRSF11, SRSF5, SRSF7, SSB, SSNA1, SSR2, SST, SSTR5, ST3GAL4, ST6GALNAC2, ST6GALNAC5, STAC2, STAC3, STAM, STAP1, STARD10, STAU1, STEAP1, STIM1, STIM2, STK25, STKLD1, STMN1, STOX1, STRBP, STRN4, STUB1, STX10, STX11, STX8, STXBP3, STXBP5L, STYK1, SUB1, SULT1C4, SULT1E1, SUPT5H, SURF2, SUSD1, SUSD2, SUSD4, SVEP1, SYCE1, SYCE2, SYCP3, SYNJ2, SYTL2, SYTL4, TAAR5, TAB1, TACSTD2, TADA2A, TAF15, TAF6L, TAF7L, TAF9, TAGAP, TAGLN2, TAMALIN, TANGO2, TARBP1, TAS2R7, TASP1, TBC1D15, TBC1D19, TBC1D21, TBC1D24, TBC1D8, TBC1D8B, TBL3, TBX10, TBX18, TBX20, TBX21, TBXT, TC2N, TCAP, TCEANC2, TCF12, TCF3, TCF7, TCF7L2, TCHHL1, TCP11L1, TDRD5, TDRKH, TDRP, TEDC1, TEDC2, TEKT1, TENT4B, TENT5A, TERF2IP, TESC, TEX11, TEX13A, TEX14, TEX29, TFAP2A, TFAP2C, TFAP2D, TFB1M, TFCP2, TFDP3, TFEB, TFG, TFIP11, TGDS, TGFBI, TGFBRAP1, TGIF2, TGIF2LY, TGM5, THBS4, THNSL1, THOC1, TIMELESS, TIMMDC1, TKT, TKTL1, TLCD3A, TLCD5, TLN1, TLR1, TLR2, TM2D1, TM4SF19, TMED8, TMEM106B, TMEM116, TMEM119, TMEM125, TMEM131, TMEM132A, TMEM132B, TMEM140, TMEM145, TMEM179, TMEM184B, TMEM184C, TMEM187, TMEM222, TMEM244, TMEM258, TMEM26, TMEM268, TMEM270, TMEM35A, TMEM37, TMEM62, TMEM63B, TMEM68, TMEM70, TMEM79, TMEM97, TMEM98, TMOD1, TMPRSS15, TMPRSS5, TMTC3, TNC, TNFAIP2, TNFAIP8, TNFRSF13B, TNFRSF18, TNFSF11, TNFSF9, TNKS2, TNMD, TNNC1, TNPO3, TOB2, TOM1L1, TOM1L2, TOMM34, TOMM40, TOPORS, TOR3A, TOX, TOX3, TP53I3, TP53RK, TPRA1, TPSG1, TPX2, TRABD, TRAF3, TRAF3IP3, TRAF4, TRAF6, TRDMT1, TREML2, TRIM15, TRIM29, TRIM37, TRIM5, TRIM54, TRIM63, TRIML1, TRIO, TRIP12, TRIT1, TRMT2A, TRMU, TRPC1, TRPC3, TRPM1, TRPM4, TRPM5, TRRAP, TSGA10, TSHB, TSLIG3A, TSNARE1, TSNAX, TSNAXIP1, TSPAN1, TSPAN17, TSPAN31, TSPAN33, TSPAN5, TSPOAP1, TSPYL2, TSSK2, TTC21B, TTC28, TTLL11, TUBA1A, TUBA4A, TUBAL3, TUBB, TUFM, TUT7, TVP23B, TXLNA, TXN, TXNDC15, TXNDC5, TXNIP, TYK2, TYRO3, TYROBP, TYRP1, UBA5, UBAC2, UBALD1, UBALD2, UBE2A, UBE2B, UBE2D3, UBE3D, UBE4B, UBIAD1, UBL4A, UBN1, UBTD1, UBXN6, UCHL5, UCK2, UCKL1, UCMA, UCN2, UCN3, UCP2, UFD1, UFSP1, UGGT1, ULK3, UMOD, UNC13B, UNC5A, UNKL, UPF3A, UPK1B, UQCR11, UQCRC1, UQCRFS1, USF3, USH1C, USP2, USP20, USP43, USP5, USP50, USP9X, UTP18, VAMP7, VASH2, VASN, VASP, VAV1, VAV2, VBP1, VCP, VCPKMT, VCX3B, VEGFA, VGLL2, VIM, VIPR2, VPREB3, VPS13A, VPS37B, VPS37C, VPS37D, VPS39, VPS45, VPS54, VRK1, VRK3, VSIR, VTA1, VWC2, VWCE, VWF, WASHC3, WDR18, WDR19, WDR3, WDR45, WDR73, WDR81, WDR88, WFDC3, WHR1, WIF1, WIPI2, WNK4, WNT3, WNT3A, WNT5B, WNT7A, WNT8B, WRAP53, WRAP73, WWP2, XCR1, XDH, XKR5, XKR7, XYLT2, YBEY, YBX3, YIF1B, YIPF2, YIPF5, YLPM1, YPEL1, YPEL4, YRDC, ZBTB20, ZBTB4, ZBTB45, ZBTB5, ZC3H7A, ZCCHC17, ZCCHC3, ZDHHC13, ZDHHC15, ZDHHC17, ZDHHC19, ZDHHC5, ZER1, ZFP64, ZFPM2, ZGPAT, ZMYM2, ZMYND10, ZMYND12, ZMYND15, ZMYND19, ZNF12, ZNF160, ZNF205, ZNF212, ZNF225, ZNF232, ZNF275, ZNF277, ZNF282, ZNF283, ZNF326, ZNF358, ZNF362, ZNF384, ZNF385B, ZNF407, ZNF408, ZNF410, ZNF414, ZNF423, ZNF446, ZNF467, ZNF513, ZNF560, ZNF598, ZNF608, ZNF614, ZNF622, ZNF641, ZNF764, ZNF770, ZNF771, ZNRF3, ZSCAN12, ZSCAN29, ZSCAN4, ZSWIM3, ZSWIM5, ZWINT

Column: pone.0024950.s005.xls-up-reg_miRNA_down-reg_mRNA-Supplementary_Table_S5a_Lists_of_genes_associated_with_down-regulated_mRNAs_up-regulated_miRNAs
Caption: to be down-regulated in various metastatic cancers, attesting to the reliability of our analyses (**Table S5**)  Lists of genes associated with (i) up-regulated mRNAs/down-regulated miRNAs and (ii) down-regulated mRNAs/up-regulated miRNAs. (XLS)  Click here for additional data file
Genes (85): ADGRF1, AGT, AHR, ATRNL1, B4GALT6, CALCA, CDH10, CFAP91, CHST9, CPNE8, DDIT4L, DEFA6, DIAPH2, DLEC1, DPYSL5, ECM2, EFEMP1, ENTPD3, EPSTI1, FAM81B, FGF14, FRAS1, GALNT13, GJB5, GNG3, GRM8, HLA-DQB2, HOXD1, HS6ST3, HYAL1, IL13, JADE2, JCAD, KCNH6, KLHL1, LPCAT2, MAP1LC3A, MSR1, MX1, NID2, NOL4L, NUDT13, NUDT8, ORAI3, PCDH8, PDE4A, PDGFRB, PDGFRL, PIGW, PKD2L2, PLCH2, PLEKHS1, PPARGC1B, PPEF2, PPFIA2, PRDM16, PRKG2, RFTN1, RFX6, RGS1, RGS17, RNF17, SEMA3A, SEMA3C, SERPINB5, SERTAD4, SIGLEC10, SLC3A1, SLC40A1, SOX2, SP5, SPAG9, SPRR1A, ST3GAL5, SULF2, SYN2, TAC1, TEX55, TM4SF20, TMEM178A, TRIM7, TRPA1, TSGA10IP, XKRX, ZMAT4

Column: pone.0024950.s005.xls-down-reg_miRNA_up-reg_mRNA-Supplementary_Table_S5b_Lists_of_genes_associated_with_up-regulated_mRNAs_down-regulated_miRNAs
Genes (58): ADTRP, ALDH1A1, BDH2, BEX5, BRME1, CHRNA1, CLDN12, CLIC3, CNTFR, CSTA, ENKUR, FOS, FSCN1, GABRA2, GARIN2, GPR88, HAVCR2, HOXD10, HPSE2, HSPH1, HTR3C, IL24, KCNJ8, KLF7, KRT19, KRT27, KSR1, L3MBTL4, LAMB4, LPL, MAP2, MYBPC1, MYO16, NAV3, NBL1, NKX2-1, PDE4B, PFKFB4, PITPNC1, PLA2G12B, PNCK, PTH2R, RASAL2, RHOJ, RLN1, SEMA7A, SEPTIN1, SFXN3, SHC4, ST3GAL4, TEX13A, TLR2, TMEM132B, USP2, VEGFA, VIM, VWF, ZNF385B
